Paper: PMC12666844
Source: Rummagene, which extracts columns of genes from supplementary tables. Genes are given as human symbols even where the study used another organism, and not in the table's order.

Column: main.nxml-Table_2-Gene
Genes (5): FANCD2, ORAI1, RP1L1, MUC1, ATR
